Paper: PMC8263922
Gene lists read by software from the paper's tables and supplementary files (Rummagene). Names were converted to human gene symbols, whatever the organism studied; row order is not kept.

Column: Data_Sheet_2.docx-0-Target_gene
Caption: for genes of interest. A full table of primers used is provided in the **Supplementary Table 2**  Click here for additional data file
Genes (11): BMP2, BMP4, COL1A1, CYBB, HPRT1, ID1, MSX2, NOX1, NOX4, RUNX2, SMAD6
